Paper: PMC9175814
Source: Rummagene, which extracts columns of genes from supplementary tables. Genes are given as human symbols even where the study used another organism, and not in the table's order.

Column: JHA2-2-449-s001.docx-1-Unnamed_0
Caption: Supporting Information  Click here for additional data file
Genes (7): CSF2 GAPDH IFNG IL17A IL2 NFATC2 TNF
